Source: Rummagene, which extracts columns of genes from supplementary tables. Genes are given as human symbols even where the study used another organism, and not in the table's order.

Genes (35): CCND1, CDKN1A, COL4A1, COL4A2, COL4A6, EGFR, FGF1, FGF2, FGF5, FN1, GRB2, IGF1R, ITGA2, ITGA3, JAK1, KIT, KITLG, LAMA1, LAMA5, LAMB3, LAMC2, MAP2K2, MAPK1, NRAS, PDGFA, PDGFB, PDGFRB, PGF, PIK3CD, PIK3R3, PRKCA, SOS2, VEGFA, VEGFB, VEGFC
Column: 41419_2019_1821_MOESM1_ESM.docx-3-differentially_expressed_PI3K_AKT_members
Caption: gain different properties during their progression, we selected six different melanoma cell lines (Sbcl-2, WM32**1**)  suppl. figures

Genes (18): CCND1, COL4A2, EGFR, FGF2, FGF5, ITGA3, JAK1, KIT, KITLG, LAMA1, LAMA5, LAMB3, LAMC2, MAPK1, PDGFB, PDGFRB, PRKCA, VEGFC
Column: 41419_2019_1821_MOESM1_ESM.docx-3-differentially_expressed_PI3K_AKT_members_1
Caption: gain different properties during their progression, we selected six different melanoma cell lines (Sbcl-2, WM32**1**)  suppl. figures

Genes (28): BCL2, CDK6, COL4A6, EGFR, FGF1, FGF13, FGF2, FGF5, FN1, IGF1R, IL6, ITGA3, KIT, LAMA1, LAMA2, LAMA5, LAMB3, LAMC2, MAP2K2, PDGFA, PDGFB, PDGFRB, PRKCA, PTEN, SOS2, VEGFA, VEGFB, VEGFC
Column: 41419_2019_1821_MOESM1_ESM.docx-3-differentially_expressed_PI3K_AKT_members_2
Caption: gain different properties during their progression, we selected six different melanoma cell lines (Sbcl-2, WM32**1**)  suppl. figures

Genes (10): BCL2, CDK6, FGF2, ITGA3, KIT, LAMA2, LAMC2, PDGFRB, PRKCA, VEGFC
Column: 41419_2019_1821_MOESM1_ESM.docx-3-differentially_expressed_PI3K_AKT_members_3
Caption: gain different properties during their progression, we selected six different melanoma cell lines (Sbcl-2, WM32**1**)  suppl. figures

Genes (14): CCND1, CDK6, FGF13, FGFR1, JAK1, KIT, LAMA1, PGF, PIK3CD, PTEN, RAF1, SOS2, VEGFB, VEGFC
Column: 41419_2019_1821_MOESM1_ESM.docx-3-differentially_expressed_PI3K_AKT_members_4
Caption: gain different properties during their progression, we selected six different melanoma cell lines (Sbcl-2, WM32**1**)  suppl. figures

Paper: PMC6680049
